Gene lists read by software from the paper's tables and supplementary files (Rummagene). Names were converted to human gene symbols, whatever the organism studied; row order is not kept.

Genes (27): WDR19 HYI CAMK2N1 PTGDR OSBPL3 ACVR2B CHST15 RAPGEF3 TTC28 EML6 BAIAP3 STAG3 GOLGA8B NEB GPLD1 DUSP22 PPP1R3E S100A6 WDR90 WNK2 DDR1 TNIK PRDM15 GPER1 GPR18 CARMIL1 DTX3
Column: BLOODA_ADV-2023-012111-mmc1.pdf-1-Gene

Genes (23): HFE RAB20 OSM DOCK6 ENOSF1 CELSR3 S100A4 OGT CFD EGR2 LRFN3 SPTBN2 SRGN ZNF608 CD9 C12orf75 PRF1 ACCS CSGALNACT1 CAMP CDK5RAP3 KIF21A IFITM1
Column: BLOODA_ADV-2023-012111-mmc1.pdf-2-FCRLB

Paper: PMC11059321
